Paper: PMC12613854
Source: Rummagene, which extracts columns of genes from supplementary tables. Genes are given as human symbols even where the study used another organism, and not in the table's order.

Column: 40364_2025_847_MOESM6_ESM.docx-0-Gene_symbol
Genes (11): C2CD4D, EIF4E3, EPHB1, GP9, HDAC11, IDUA, LMNA, OR2L13, ROR1, SOAT1, VEPH1
